Paper: PMC3873120
Source: Rummagene, which extracts columns of genes from supplementary tables. Genes are given as human symbols even where the study used another organism, and not in the table's order.

Column: JEV-2-22097.nxml--Gene_symbol
Caption: David, 6 proteins were identified to play a role in migration/invasion (Fig. 1D and **Table I**)  Protein composition of exosomes of LNCaP and PC3 cells involved in focal adhesion and cytoskeletal regulationITGA3ITGB1TLN1VCLITGA1FLNC
Genes (6): FLNC, ITGA1, ITGA3, ITGB1, TLN1, VCL
